Paper: PMC11080917
Gene lists read by software from the paper's tables and supplementary files (Rummagene). Names were converted to human gene symbols, whatever the organism studied; row order is not kept.

Column: JEX2-3-e135-s001.docx-0-Protein
Genes (10): ERAP1 HSPA8 HSPA9 PDCD6IP RAB11B RAB5A RAB5B RAB7A SDCBP STAM

Column: JEX2-3-e135-s001.docx-1-Symbol
Genes (8): ERAP1 HSPA8 HSPA9 RAB11B RAB5A RAB5B RAB7A STAM

Column: JEX2-3-e135-s001.docx-2-Protein
Genes (22): AIFM1 CDK2 CKB CLIC3 CYB5R1 GAPDH HYOU1 IGF2BP1 ITGB1 LAMP1 LGALS3 LMAN2 NAE1 NAPA RACK1 RAN RHOA S100A10 SF3B3 SLC2A1 SQSTM1 TLN1

Column: JEX2-3-e135-s001.docx-3-Examples_related_to_EVs
Genes (12): ERAP1 GAK GRN HSPA5 MAP1B MAPK3 NANS PDCD6IP RAB7A RUVBL2 SART1 UCHL1
